Paper: PMC9090630
Source: Rummagene, which extracts columns of genes from supplementary tables. Genes are given as human symbols even where the study used another organism, and not in the table's order.

Column: 41409_2022_Article_1603.nxml--Antibody
Caption: (Beckman Coulter, Marseille, France) and resulting peripheral blood mononuclear cells (PBMCs) were stained for **3**  Summarized flow cytometry panel used for the monitoring of adaptive NK cellsCD3CD14CD56CD16CD57NKG2C7AADCD8NKG2DNKp46
Genes (6): CD8A CD14 KLRK1 B3GAT1 KLRC2 NCAM1
